Paper: PMC10645501
Source: Rummagene, which extracts columns of genes from supplementary tables. Genes are given as human symbols even where the study used another organism, and not in the table's order.

Column: JAMC2023-8819534.nxml--Gene_name
Caption: of the components for the treatment of diseases, as shown in Figure 5(b) and **Table 4**  The information of 15 key targetsAKT1STAT3MAPK1VEGFAMAPK8EGFRTNFSRCHRASCTNNB1JUNAPPPTGS2RELAIL2TLR4IL1BCASP3
Genes (18): AKT1, APP, CASP3, CTNNB1, EGFR, HRAS, IL1B, IL2, JUN, MAPK1, MAPK8, PTGS2, RELA, SRC, STAT3, TLR4, TNF, VEGFA
